Paper: PMC12033345
Gene lists read by software from the paper's tables and supplementary files (Rummagene). Names were converted to human gene symbols, whatever the organism studied; row order is not kept.

Column: 41598_2025_Article_91850.nxml-Table_1-Ensemble_gene_ID
Genes (19): AEBP1 AGRN BGN C3 COL6A1 COL6A2 COL8A1 FN1 HBA1 HBB HSPG2 KRT7 LAMA5 LTBP2 MATN3 MGP SQOR SRPX2 TNC

Column: 41598_2025_91850_MOESM1_ESM.pdf-0-Gene_Symbol; 41598_2025_91850_MOESM1_ESM.pdf-0-Ensemble_ID
Genes (13): AEBP1 AGRN BGN COL6A1 COL6A2 COL8A1 FN1 HSPG2 LAMA5 LTBP2 MATN3 MGP TNC

Column: 41598_2025_91850_MOESM1_ESM.pdf-0-Protein_Symbol
Genes (8): AEBP1 AGRN FN1 LAMA5 LTBP2 MATN3 MGP PGS1
